Gene lists read by software from the paper's tables and supplementary files (Rummagene). Names were converted to human gene symbols, whatever the organism studied; row order is not kept.

Genes (32): POSTN LRRC17 LUM SFXN1 BAG3 ADAMTS1 COL15A1 MAP3K3 MARCKS IQGAP2 ELL2 GPX3 GADD45B HBB PROS1 COL14A1 FBN1 CXCL12 ZNF91 AREG IFRD1 SPARC LMOD2 FOS COL3A1 PLSCR4 DPT EFEMP1 ETFDH ZBTB1 RASL11B KLF5
Column: jah3-3-e000773.pdf-23-Symbol

Genes (5): NR4A2 PNP LNX1 RRAD TBX5
Column: jah3-3-e000773.pdf-24-Unnamed_0

Genes (364): PGRMC1 PCLAF RFTN2 CSF1R JUND SLC25A12 CTPS2 PARM1 MARCKS TMEFF2 CCN2 SFXN1 CALML4 HOOK2 URI1 PBK PLK2 CENPN POGLUT3 GMPR2 GFRA1 DAP NCAPG UBXN6 RASL11B SLN CREBRF BAG3 MALL LONRF3 PPP1R15A PLXNC1 PMAIP1 DCAF7 MECOM TACC1 CENPC HSPA9 WIPI2 SFMBT2 NPR3 CDK2 GPC6 NPPB TMEM170B ZBTB1 PTPRF PTPRD ETFDH HSPA1A AKR1B1 ECM1 CPQ ACAT1 NDEL1 CALD1 KLF5 AREG PTTG1 ALAS2 CDK6 ZNF300 CD55 ARMCX2 RAP2A UHRF1 PRPS2 CMKLR2 RACGAP1 KIF23 CLK3 MAF CDK1 MCM7 NFYA LMOD2 GUCY1A2 IREB2 CDK11B GFM1 DLG3 MTAP CIBAR1 CHEK1 COL12A1 MMD PROS1 ANLN GZMB LUM LRRC1 PPIL2 PKIB AKR1E2 FAM149A CCDC3 PTPN18 KLHDC3 PLPP6 SLC38A1 CSPP1 SPC24 MTMR7 DHRS3 BUB1B STX2 MDK CNN1 ETF1 CITED2 MVP TENT5C COL4A1 DUSP16 CREB3L2 COL15A1 UTP15 FSCN1 GPX3 USP31 ATAD2 SNX29 CXCL12 RPS20 SLC25A5 MAP4K4 S100A6 CCNB2 TBC1D2B THBD CCDC50 MYLK TOB2 SCML2 SIRT3 IGFBP2 FUT8 MAP2 WNT5A BLNK C6orf141 PLOD2 PTPN4 C1orf54 CRYAB ZCCHC8 ACER3 LMO4 RRM2 HSPH1 ZNF91 DNAAF6 MYOCD MAD2L1 ZNF329 TMEM70 MMP16 GCOM1 C1QTNF3 IFRD1 NR4A2 NIPSNAP3A TOB1 CBX7 PTPRJ MRPS6 CLP1 OLFM3 AMACR CEP55 DYRK2 BCL2L11 SATB1 ZNF397 MED12L SLC31A2 SCD5 CEP290 GEMIN6 ALDH1A2 C8G NCK1 DDX3X SSH1 PER2 IL6ST FOSB LARGE1 FREM2 LY96 SF1 LRRC28 DEPDC1B RAPGEF5 SEMA6D TRIB1 PLAG1 NSMCE2 ZNF521 TMTC4 MAP3K3 NREP ZNF436 ZMAT3 LAP3 NKAPD1 POSTN MAPK1IP1L E2F8 FABP4 CGGBP1 MTHFD2 CREBZF ERBB3 PDE10A NID1 MBNL1 COL8A1 MCM4 PNKD GUSB RRAD F5 SERPINB13 FBN1 PLEK2 CARD9 MAP4K3 AMOTL2 CFAP20 MTURN TBX5 G3BP2 LNX1 PAICS KLF4 COL1A2 PDE4DIP CLU TMEM98 DLGAP5 ENOSF1 LAMB1 PWWP3B COL5A2 MELK ZNF214 PRTFDC1 FOS LAPTM5 CRCP PCBP2 RNLS MRC1 TRPS1 CD2AP LMNB1 JRKL FAP CYB5B IER5L TUBB2A C1QTNF2 FLNA HPGD CCL14 BCKDHA DDR1 PHF12 TMSB10 OPCML TTC8 GNG11 CCNB1 GLCE OBSCN ARHGAP11A ACADVL ZNF367 NTM OSBPL3 IKBIP SCAF11 SAMTOR MASP2 MYO1D C4BPA DPT TSC22D1 MFN1 EIF4ENIF1 RANBP3 BNIP3L COL21A1 SKAP2 ZNF184 CENPF HBA1 ABCC1 COLEC11 ECT2 MAN1A1 ATG4C EFEMP1 MTMR4 PPIC STK38L PHIP CEP85L ATP1B4 HBB LRP6 ZNF322 ADAMTS6 E2F1 TMOD3 SLC25A36 TPX2 SPARC ADSL CDCA3 ELL2 NUF2 GSTA4 IQGAP2 FSTL1 DLC1 ALDH1L2 TRNP1 RAB13 KRT8 MYNN PNP UBE2C POT1 SGK1 IMP4 EFCAB11 ZBTB21 RAPGEF2 EPB41L5 STMN1 ADAMTS1 SRPX2 YPEL5 RAD51AP1 ZNF786 LRRC17 CENPU SHCBP1 PDK1 HSPA13 NECTIN3 JUN EEIG2 CRADD HSPA8 NRIP1 ECH1 QPCT UBTD2 PRKD3 YWHAZ ARCN1
Column: jah3-3-e000773-s1.xlsx-Sig_genes-Gene_Symbol
Caption: Appendix Supplementary Table S1  Click here for additional data file

Paper: PMC4323814
